Source: Rummagene, which extracts columns of genes from supplementary tables. Genes are given as human symbols even where the study used another organism, and not in the table's order.

Genes (78): ABCB1 ADGRA2 APC ARHGAP4 ARID2 AXIN2 BCL2L11 BIRC5 BRD4 CARD11 CCND3 CD36 CDK12 CDKN2B CLDN18 CRLF2 CTNNB1 DCTN1 DLC1 ECT2 EPHA2 ERBB2 ERG EZH2 FANCF FAT3 FGF14 FGF5 FGR FOS GABRA6 GID4 GREM1 HDAC1 HRAS IGF1R IRF2 JUN KEL LCK LYN MAP2K2 MCL1 MGMT MSH2 MUTYH MYOD1 NF1 NOTCH3 NSD1 NUP88 PARP1 PBX1 PHF6 PIK3CG PML PRDM1 PRPF38B PTPRT RAD51D RB1 RET RNASEL RUNX1T1 SERPINB3 SKP2 SMAD4 SOCS1 SRGAP1 STAT6 TARBP2 TET1 TIPARP TNK2 TSC1 UGT1A1 WNK1 YWHAE
Column: DataSheet_1.docx-0-Gene_names
Caption: was extracted from 10 unstained FFPE sections. A panel of 624 pan-cancer genes ( **Supplemental Table 1**)  Click here for additional data file

Genes (77): ABL1 AFF3 APEX1 ARHGAP6 ASXL1 AXL BCL2L2 BLK BRIP1 CASP8 CCNE1 CD70 CDK2 CEBPA CNOT2 CSF1R CUL3 DDR1 DNMT3A EED EPHA3 ERBB3 ERRFI1 EZR FANCG FAT4 FGF18 FGF6 FH FOXA1 GALNT12 GLI1 GRIN2A HDAC2 HSD3B1 IGF2 IRF4 KAT6A KLF5 LIMK1 LZTR1 MAP2K4 MDM2 MITF MSH3 MYB NAB2 NF2 NOTCH4 NSD2 NUP93 PARP2 PHOX2B PIK3R1 PMS2 PREX2 PRSS1 QKI RAD52 RBBP8 REV3L RNF43 RXRA SERPINB4 SLC1A2 SMARCA2 SOX2 SRMS STK11 TBX3 TET2 TMEM127 TOP1 TSC2 USP6 WRN ZBTB2
Column: DataSheet_1.docx-0-Gene_names_1
Caption: was extracted from 10 unstained FFPE sections. A panel of 624 pan-cancer genes ( **Supplemental Table 1**)  Click here for additional data file

Genes (78): ABL2 AKT1 APOBEC3B ARHGDIA ATM B2M BCL6 BLM BTG1 CBFB CD1A CD74 CDK4 CFTR COL1A1 CSF3R CUL4A DDR2 DNMT3B EGF EPHA5 ERBB4 ESR1 FAM135B FANCI FBXO31 FGF19 FGF7 FLCN FOXL2 GATA1 GLI2 GRM3 HDAC6 HSP90AA1 IKBKB IRS2 KDM5A KLHL6 LMO1 MACC1 MAP3K1 MDM4 MKNK1 MSH6 MYBL1 NBN NFE2L2 NPAT NSD3 NUTM1 PARP3 PDCD1 PIK3C2B PIK3R2 POLB PRKACA PRSS8 RAC1 RAD54B RBM10 RGS7 ROCK2 SDC4 SETBP1 SLC34A2 SMARCA4 SOX9 SRSF2 STK24 TCF3 TET3 TMPRSS2 TOP2A TSHR VEGFA WT1 ZFHX3
Column: DataSheet_1.docx-0-Gene_names_2
Caption: was extracted from 10 unstained FFPE sections. A panel of 624 pan-cancer genes ( **Supplemental Table 1**)  Click here for additional data file

Genes (78): ABRAXAS1 AKT2 AQP3 ARHGEF10 ATR BAP1 BCL7A BMPR1A BTG2 CBL CD1B CD79A CDK6 CHD2 CRBN CSK CXCR4 DEF6 DOT1L EGFR EPHA6 ERCC1 ETV1 FANCL FBXW7 FGF2 FGF9 FLI1 FOXO1 GATA2 GLI3 GSK3B HDAC9 HTATIP2 IKBKE ITK KDM5B KMT2A LRIG1 MAF MAP3K13 MECOM MLH1 MST1R MYC NCOA2 NFIB NPM1 NT5C2 OBSCN PARP4 PDCD1LG2 PIK3C2G PIM1 POLD1 PRKACB PTCH1 RAD21 RAD54L RECQL RHBDF2 ROS1 SDHA SETD2 SLC6A2 SMARCD1 SPEN SS18 SUFU TCF7L2 TENT5C TFE3 TNFAIP3 TP53 TSPAN1 VGLL3 XPO1 ZNF217
Column: DataSheet_1.docx-0-Gene_names_3
Caption: was extracted from 10 unstained FFPE sections. A panel of 624 pan-cancer genes ( **Supplemental Table 1**)  Click here for additional data file

Genes (78): ACVR1 AKT3 AR ARHGEF25 ATRX BARD1 BCOR BMX BTK CCN6 CD1C CD79B CDK8 CHD4 CREB3L1 CSNK1A1 CYLD DEK DPYD EMSY EPHA7 ERCC2 ETV4 FANCA FANCM FEV FGF21 FGFR1 FLT1 FRS2 GATA3 GNA11 H2AX HGF ID3 IKZF1 JAK1 KDM5C KMT2C LRP1 MAGI2 MAP4K5 MED12 MLLT3 MTAP MYCL NCOR1 NFKBIA NR4A3 NTHL1 P2RY8 PAX3 PDGFB PIK3C3 PKD2 POLE PRKAR1A PTEN RAD50 RAF1 RECQL4 RHEB RPTOR SDHAF2 SF3B1 SLIT2 SMARCE1 SPINK1 SSX1 SUZ12 TEK TFEB TNFRSF14 TP63 TSPAN31 VHL XRCC2 ZNF703
Column: DataSheet_1.docx-0-Gene_names_4
Caption: was extracted from 10 unstained FFPE sections. A panel of 624 pan-cancer genes ( **Supplemental Table 1**)  Click here for additional data file

Genes (76): ACVR1B ALK ARAF ARHGEF3 AURKA BCORL1 BRAF BUB1 CCNB3 CD1D CDC42 CDKN1A CHEK1 CREB3L2 CTCF CYP17A1 DGCR8 DYNC1H1 EP300 EPHA8 ERCC3 ETV5 FANCC FARP1 FGF1 FGF23 FGFR2 FLT3 FUBP1 GATA4 GNA13 H3-3B HMGA1 IDH1 IL7R JAK2 KDM6A KMT2D LRP1B MAPK1 MEF2B MR1 MTG1 MYCN NECTIN4 NKX2-1 NRAS NTRK1 PAK1 PAX5 PDGFRA PIK3CA PKN1 POT1 PRKCI PTK2 RAD51 RANBP2 REL RHOA RSPO2 SDHB SGK1 SLX4 SMO SPOP STAG2 SYK TENT5C TGFBR1 TNFRSF19 TPMT TYK2 WEE1 XRCC3 ZNF750
Column: DataSheet_1.docx-0-Gene_names_5
Caption: was extracted from 10 unstained FFPE sections. A panel of 624 pan-cancer genes ( **Supplemental Table 1**)  Click here for additional data file

Genes (77): ACVR2A AMER1 ARAP3 ARID1A AURKB BCL2 BCR BRCA1 CALR CCND1 CD1E CDC73 CDKN1B CHEK2 CREBBP CTNNA1 CYP2D6 DICER1 DYNLL1 EPAS1 EPHB1 ERCC4 ETV6 FANCD2 FAS FGF10 FGF3 FGFR3 FLT4 FUS GATA6 GNAQ H3C2 HMGA2 IDH2 INHBA JAK3 KDR KNSTRN LRP2 MAML2 MAX MEN1 MRE11 MTOR MYD88 NEK11 NOTCH1 NRG1 NTRK2 PAK3 PAX7 PDGFRB PIK3CB PLA2G1B PPARG PRKDC PTK6 RAD51B RARA RELA RICTOR RSPO3 SDHC SHQ1 SMAD2 SNCAIP SPTA1 STAT3 TACSTD2 TGFBR2 TNFSF11 TRAF7 TYRO3 WEE2 YAP1 ZNRF3
Column: DataSheet_1.docx-0-Gene_names_6
Caption: was extracted from 10 unstained FFPE sections. A panel of 624 pan-cancer genes ( **Supplemental Table 1**)  Click here for additional data file

Genes (78): ADAM29 ANTXR2 ARFRP1 ARID1B AXIN1 BCL2L1 BIRC3 BRCA2 CAMTA1 CCN6 CCND2 CD274 CDH1 CDKN2A CIC CRKL CTNNA2 DAXX DIS3 E2F3 EPCAM EPHB4 ERCC5 EWSR1 FANCE FAT1 FGF12 FGF4 FGFR4 FNDC3B FYN GEN1 GNAS HCK HNF1A IDO1 INPP4B JAZF1 KEAP1 KRAS LTK MAP2K1 MCF2L MET MS4A1 MUC16 MYH11 NET1 NOTCH2 NRG3 NTRK3 PALB2 PBRM1 PDK1 PIK3CD PLCG2 PPP2R1A PRKN PTPN11 RAD51C RASA1 RELB RIT1 RUNX1 SDHD SIK1 SMAD3 SND1 SRC STAT4 TAF1 TERT TIE1 TNFSF13B TRIO U2AF1 YES1 ZRSR2
Column: DataSheet_1.docx-0-Gene_names_7
Caption: was extracted from 10 unstained FFPE sections. A panel of 624 pan-cancer genes ( **Supplemental Table 1**)  Click here for additional data file

Genes (27): ACVR2A APC ARID1A ATM BRAF CARD11 EPHA3 EPHA5 EPHA7 EPHB1 FAM135B FBXW7 FGF7 FGFR1 GLI3 KRAS MAP2K4 NRAS PIK3CA PREX2 PTEN RNF43 SMAD2 SMAD4 SPTA1 TCF7L2 TP53
Column: DataSheet_1.docx-1-gene
Caption: was extracted from 10 unstained FFPE sections. A panel of 624 pan-cancer genes ( **Supplemental Table 1**)  Click here for additional data file

Paper: PMC9266985
